Paper: PMC4821839
Gene lists read by software from the paper's tables and supplementary files (Rummagene). Names were converted to human gene symbols, whatever the organism studied; row order is not kept.

Column: BRB3-6-e00434-s001.docx-3-Gene_mapping; BRB3-6-e00434-s001.docx-4-Gene_mapping
Caption: Figure S1. Scree plots of PCA for TBSS phenotype adjusted for PMA (left) and GA plus PMA (right). Figure S2. Frequency density distributions of residuals in TBSS phenotypes adjusted for PMA, GA and PMA, or GA, PMA, and ethnicity. Figure S3. First two components from principal component analysis of population stratification based on pairwise identity by state (IBS). Table S4. Mapping of SNPs to genes and pathways. Figure S5. Null selection frequencies for all KEGG pathways in the PsRRR model. Table S6. PsRRR pathway rankings with null and empirical selection frequencies adjusted for PMA. Table S7. PsRRR pathway rankings with null and empirical selection frequencies adjusted for GA and PMA. Table S8. GGGL‐1 gene selection frequencies >0.4. Table S9. GGGL‐2 top thirty SNPs  Click here for additional data file
Genes (6): ACAA1, AQP7, CYP4A22, ME1, PLIN1, SLC27A1
